Paper: PMC5922777
Source: Rummagene, which extracts columns of genes from supplementary tables. Genes are given as human symbols even where the study used another organism, and not in the table's order.

Column: v1.xml-Table_1-Gene
Genes (5): ABCB1, ALDH2, NOS1, PON1, SKP1
